Source: Rummagene, which extracts columns of genes from supplementary tables. Genes are given as human symbols even where the study used another organism, and not in the table's order.

Genes (6): ATP8A2 BDNF CIP2A FOXO3 LCN2 TRPA1
Column: fncel-16-899251.nxml--Unnamed_0

Paper: PMC9244621
